Paper: PMC8315846
Gene lists read by software from the paper's tables and supplementary files (Rummagene). Names were converted to human gene symbols, whatever the organism studied; row order is not kept.

Column: BMRI2021-8463161.nxml--Gene
Caption: (GBB1, GBG12, TSP, and ITB1) with positive regulation (FC varied from 2.73 to 3.18, **Table 1**)  The most significantly differed proteins exhibited in the primary culture of human melanocytes cultured under three-dimensional condition (spheroids) for 7 days and exposed to 50 μM equivalent of FX (Am02) or treated with saline solution (Nm01)ENSG00000092010ENSG00000204301ENSG00000204843ENSG00000162889ENSG00000167085ENSG00000126945ENSG00000162734ENSG00000085733ENSG00000124212ENSG00000178209ENSG00000113558ENSG00000165119ENSG00000282947ENSG00000166913ENSG00000153187ENSG00000079785ENSG00000215021ENSG00000111229ENSG00000163466ENSG00000127314ENSG00000175166ENSG00000099783ENSG00000128245ENSG00000171791ENSG00000042493ENSG00000115415ENSG00000141639ENSG00000148400ENSG00000169045ENSG00000106211ENSG00000165916ENSG00000026025ENSG00000140575ENSG00000172380ENSG00000101384ENSG00000281221ENSG00000177469ENSG00000196961ENSG00000109814ENSG00000070831ENSG00000105974ENSG00000137801ENSG00000078369
Genes (30): AP2A1, ARPC2, ARPC3, BCL2, CAPG, CAV1, CDC42, DCTN1, DDX1, HNRNPK, HNRNPL, HNRNPM, HNRNPU, HSPB1, JAG1, MAPK4, MAPKAPK2, NOTCH1, NOTCH4, PEA15, PHB1, PHB2, PLEC, PSMD2, PSME1, PTGIS, RAP1B, SKP1, STAT1, UGDH

Column: BMRI2021-8463161.nxml--Ensembl_gene_ID
Genes (41): AP2A1, ARPC2, ARPC3, BCL2, CAPG, CAV1, CAVIN1, CDC42, CTTN, DCTN1, DDX1, GNB1, GNG12, HNRNPH1, HNRNPH2, HNRNPK, HNRNPM, HNRNPU, HSPB1, IQGAP1, JAG1, MAPK4, MAPKAPK2, NOTCH1, NOTCH4, PEA15, PHB1, PHB2, PLEC, PSMC3, PSMD2, PSME1, PTGIS, RAP1B, SKP1, STAT1, THBS1, UGDH, VIM, YWHAB, YWHAH
